Paper: PMC5816297
Gene lists read by software from the paper's tables and supplementary files (Rummagene). Names were converted to human gene symbols, whatever the organism studied; row order is not kept.

Column: OAMJMS-6-181.nxml--Gene
Caption: of vitiligo with particular HLA haplotypes (HLAs-A2, -DR4, -DR7, and –DQB1*0303) and other genes (**Tab. 1**)  some of gene which may be alterated in vitiligo patientsREREPTPN22CTLA4BFOXP1TSLPCCR6IL2RAGZMBFOXP3
Genes (8): CCR6 FOXP1 FOXP3 GZMB IL2RA PTPN22 RERE TSLP
